Paper: PMC4832480
Gene lists read by software from the paper's tables and supplementary files (Rummagene). Names were converted to human gene symbols, whatever the organism studied; row order is not kept.

Column: 13019_2016_Article_456.nxml--Variables
Caption: 1 and the survival curves according to CLN, NLN and RLN in Figs. 1, **2**  Comparison of hazard ratios of the current and new nodal classifications included in the multivariate analysisCLNCLN1CLN2NLNNLN1NLN2RLNRLN1RLN2
Genes (5): RLN2, PPT1, NLN, TPP1, RLN1
